Paper: PMC11368688 (part 21 of 34)
Source: Rummagene, which extracts columns of genes from supplementary tables. Genes are given as human symbols even where the study used another organism, and not in the table's order.

Column: mmc3.xlsx-RPE_cellular_component-Unnamed_955
Genes (16): AHNAK COL1A2 EI24 EPHB2 FASTKD5 GOLGA4 LRRN1 NASP NCSTN P4HA2 PCNA PPP3CB RFC1 SERINC1 SPCS3 SRI

Column: mmc3.xlsx-RPE_cellular_component-Unnamed_956
Genes (16): AGRN CACNA2D1 CAPN2 CKAP4 CLU CSNK1G2 HNRNPH3 KIF2A MYL9 PARP4 PSIP1 RAD21 RING1 TTC7A UQCRB YIF1B

Column: mmc3.xlsx-RPE_cellular_component-Unnamed_957
Genes (16): ABCB8 APRT CCAR1 DPYSL3 ELAVL1 GSTM3 IL33 PDCD4 PRNP PTBP1 PTDSS1 RNPEP TAP2 TGFB1I1 TLN1 TP53BP1

Column: mmc3.xlsx-RPE_cellular_component-Unnamed_958
Genes (16): ATP6AP2 CCT5 COL14A1 DAAM1 DSP IGF2BP2 IGF2R IGFBP7 MARK2 MYBBP1A NCBP1 PHC2 PIK3C2A PRELP TOR1AIP1 UBE2N

Column: mmc3.xlsx-RPE_cellular_component-Unnamed_959
Genes (16): ABCA2 ANK3 BAIAP2 CCT3 CYB5R2 FSCN1 KRT6A KTN1 MRTO4 MSI1 PCNA PRPF40A PRPF6 RFC1 SCRIB SEC61A2

Column: mmc3.xlsx-RPE_cellular_component-Unnamed_960
Genes (16): ADH5 AGRN CPNE1 CPSF2 FBP2 FHL2 GFPT1 H1-0 NAT10 PARP4 PGAM5 PGM5 RHOBTB3 RNMT TIMP3 VPS26B

Column: mmc3.xlsx-RPE_cellular_component-Unnamed_961
Genes (16): ALDH3A2 BDH2 CHERP HLA-A JAM3 KRT18 MRPS9 MTAP NDUFA9 PRNP QDPR RBM4 SDHB SSR4 SYNE2 TP53BP1

Column: mmc3.xlsx-RPE_cellular_component-Unnamed_962
Genes (16): ALDH1L2 APEH CPSF6 CREB1 DSP EXOSC8 GDI2 IGF2BP2 ILK MYOF NDUFB8 PCDH7 POGLUT2 RPL21 TCP1 TJP1

Column: mmc3.xlsx-RPE_cellular_component-Unnamed_963
Genes (16): ANXA2 ANXA5 ATP6V1H CCT2 EMILIN1 FARSB FNDC3A FSCN1 HNRNPK IGF2BP3 KRT6A PAFAH1B1 PKP4 RBM17 SMARCC2 TUBB6

Column: mmc3.xlsx-RPE_cellular_component-Unnamed_964
Genes (16): AGAP3 DHX16 EDIL3 GPX4 HSPB8 ITPRID2 MYG1 MYO1C NCEH1 PPIB PTPRA RHOBTB3 RNMT SHMT1 SRSF1 XRCC5

Column: mmc3.xlsx-RPE_cellular_component-Unnamed_965
Genes (16): C2CD5 CMBL ERMN KRT18 MAGI2 MTAP NUDT21 PPM1B PPP1R10 PTPRF RAP2B RFC4 SDCBP SERPINB9 SLC27A2 TKT

Column: mmc3.xlsx-RPE_cellular_component-Unnamed_966
Genes (16): ADAM10 ANXA1 ATP2B1 CD151 CYBRD1 DUT DYNLL1 EXOSC8 FABP5 GDI2 GPRC5B NIPBL NUP153 P2RX4 SRP14 TAP1

Column: mmc3.xlsx-RPE_cellular_component-Unnamed_967
Genes (16): ANXA6 ATP1A3 BASP1 COL1A2 CRK EFTUD2 EMILIN1 EXOSC10 GPD1L PDK1 PFKP PKP4 PTK2B RLBP1 RTCA TFRC

Column: mmc3.xlsx-RPE_cellular_component-Unnamed_968
Genes (16): ALDH1A1 DCAF1 FN1 GCN1 MBP MFGE8 MSN NME1-NME2 NUBP1 PREB PTPRA PTPRD UGDH USO1 XRCC5 XRN2

Column: mmc3.xlsx-RPE_cellular_component-Unnamed_969
Genes (16): AP1S2 ATP2B2 ATP8A1 CASP14 DIPK2A G6PD GPAA1 LRPPRC NMNAT1 RANBP2 RFC4 SERPINB9 TMEM123 UBXN6 UQCRC2 WDFY2

Column: mmc3.xlsx-RPE_cellular_component-Unnamed_970
Genes (16): ARL3 CFL2 CST3 DUT DYNLL1 EIF4A3 HYDIN NDUFA7 PKM RAB5B RNF170 SF1 SMARCA4 SYT17 TRAPPC8 YWHAQ

Column: mmc3.xlsx-RPE_cellular_component-Unnamed_971
Genes (16): CBX8 CNP COL18A1 DDAH1 GNL3 GSTP1 HPRT1 MYH10 PDK1 PFKP PPIG RFC1 RRP12 SRRM2 TCOF1 TUBB3

Column: mmc3.xlsx-RPE_cellular_component-Unnamed_972
Genes (15): ACOT7 CKB COL4A2 DDB1 DHCR7 IK JUP NME1-NME2 NPEPPS PGM2 PTPRD SLC25A10 THY1 TXNL4A WBP11

Column: mmc3.xlsx-RPE_cellular_component-Unnamed_973
Genes (16): ATP8A1 CCT2 DNM1L DPP3 G6PD NIT2 PARP4 PEBP1 PFKL POLR2G RABGGTA SLC17A5 SLC3A2 TALDO1 TOP2B UCHL1

Column: mmc3.xlsx-RPE_cellular_component-Unnamed_974
Genes (16): ABCC1 BCKDHA CKAP4 COX4I1 EIF3B HVCN1 HYDIN IMPDH2 LMNB1 NFIC OLA1 PPIB SOD3 SYNPO TRAPPC1 YWHAQ

Column: mmc3.xlsx-RPE_cellular_component-Unnamed_975
Genes (16): ACTL6A ACTN1 ANKFY1 APRT CNP CPZ CRELD1 FSCN1 GOLGA4 GPRC5B IFITM3 NUP133 PDLIM3 RFC1 SAE1 TMED10

Column: mmc3.xlsx-RPE_cellular_component-Unnamed_976
Genes (16): APP CACNA2D1 CD9 CRK DDX3X JUP KRT19 LIG3 MAT2A PGM2 POLDIP3 RPLP2 SEC22B TIMM44 UBE2K ZNF207

Column: mmc3.xlsx-RPE_cellular_component-Unnamed_977
Genes (16): CD47 EXOSC6 HBA1 HSPA2 IGF2R INSR NIT2 PARP4 PCNA PSMA6 PSMB6 PSME1 RAB6B SIRPA SLC16A3 TUBA1A

Column: mmc3.xlsx-RPE_cellular_component-Unnamed_978
Genes (16): ANXA11 CA2 CAVIN1 FKBP1A HINT1 IPO5 ITM2C KRT18 KRT80 PAK1IP1 PRDM16 RPL27 SLC26A11 SOD3 SYNPO UBXN6

Column: mmc3.xlsx-RPE_cellular_component-Unnamed_979
Genes (15): ACTN1 ADSS2 ANK2 COLEC12 FSCN1 GLOD4 HMGA1 IPO7 LONP2 PLEC PPP3CB RAC3 SH3BGRL3 SHANK2 THOC1

Column: mmc3.xlsx-RPE_cellular_component-Unnamed_980
Genes (16): AKR1B1 ATP13A1 CD9 EWSR1 JAM2 MYO1D NUP62 PDHA1 PRDX2 SERPINA3 SF3B4 SRP9 TGFB1I1 TGFB2 USP14 ZNF207

Column: mmc3.xlsx-RPE_cellular_component-Unnamed_981
Genes (16): ERGIC3 HNRNPF HSPA2 KRT16 NCAM2 NDUFB6 NENF NME1-NME2 PDGFRB PPP2R1A PSME1 RER1 S100A11 SIN3A STX8 VBP1

Column: mmc3.xlsx-RPE_cellular_component-Unnamed_982
Genes (16): ACAT2 ADK AP1B1 BNC2 C1orf35 COL12A1 DAAM1 DDB1 EFR3B GNB2 HACD3 KRT18 KRT80 NRF1 SLC37A4 UBE2L3

Column: mmc3.xlsx-RPE_cellular_component-Unnamed_983
Genes (15): AKAP12 ALDOA CCT8 CYB5R1 HNRNPM ILF3 LTBP3 PPP3CB PRKCB RBM25 SERPINB9 STIM1 TMCC2 TSPAN8 VPS54

Column: mmc3.xlsx-RPE_cellular_component-Unnamed_984
Genes (16): APPL1 CEBPB CSRP1 ELOB GPI LNPK MARK2 MAT2B MVP MYRIP PLXNA1 PSIP1 RAB18 SERPINA3 SYNE2 TGFB1I1

Column: mmc3.xlsx-RPE_cellular_component-Unnamed_985
Genes (16): CAMK2B CCNA2 COTL1 CYP1B1 FBN1 FMNL2 G6PD MYO7A NME1-NME2 PCMT1 SBF1 SF3B3 SIN3A TBL1XR1 TRAPPC1 ZC3HC1

Column: mmc3.xlsx-RPE_cellular_component-Unnamed_986
Genes (16): ADNP AIFM2 CNDP2 DAAM1 DUT FOLR1 HSPA4 ITGA6 KPNB1 NIBAN1 NRF1 PCYOX1L RBM42 UQCRFS1 WDR26 WTAP

Column: mmc3.xlsx-RPE_cellular_component-Unnamed_987
Genes (16): ALDOA CNP EGFR EHD1 ELMO2 GLDC MYH11 PCYOX1 PPIH RAB2A RFC5 SRSF7 STIP1 TMED10 TSPAN8 UTRN

Column: mmc3.xlsx-RPE_cellular_component-Unnamed_988
Genes (16): AMFR AP2A1 CLTC IL33 INSR JUP LANCL1 MBD3 MVP NONO PGM5 PLXNA1 PPP1CA PRDX1 RAMAC VTA1

Column: mmc3.xlsx-RPE_cellular_component-Unnamed_989
Genes (15): BGN CACYBP CAMK2B DDX46 G6PD GLUD1 ITPRID2 MAP2K2 MYBBP1A MYOF NIT2 PDHB PDXK RPS8 TWF2

Column: mmc3.xlsx-RPE_cellular_component-Unnamed_990
Genes (16): ACTN1 ADNP AP1M1 ATP1B1 CAMSAP3 CSE1L CSTB FOLR1 HINT1 ILK RFC1 RPTOR SH3GLB1 SRPRA SSRP1 XRCC6

Column: mmc3.xlsx-RPE_cellular_component-Unnamed_991
Genes (15): CCN2 CNP DBN1 DDX17 EFEMP1 MAPK3 MTA2 MYH11 NCAM1 NOG NUP214 RAC3 TP53BP1 TRA2B U2AF2

Column: mmc3.xlsx-RPE_cellular_component-Unnamed_992
Genes (15): ANP32A AP2M1 DDX18 DLAT FASN HSPA2 JUP KRT7 MYO1C PAFAH1B1 PGM5 PSME1 RCC1L RPL13 UFC1

Column: mmc3.xlsx-RPE_cellular_component-Unnamed_993
Genes (16): ACAD8 BAX DEK DHRS3 F11R GLUL MFRP NIT2 OPCML P2RX4 PPP2R5D PRKCD RNMT RPS8 STX8 TYR

Column: mmc3.xlsx-RPE_cellular_component-Unnamed_994
Genes (16): ACTN1 ALDOA ATP2B1 BRD4 EEF2 ERMN FDFT1 GNB2 HSPB8 IGSF8 ILK KRT18 NSFL1C TFRC TMED9 WDR24

Column: mmc3.xlsx-RPE_cellular_component-Unnamed_995
Genes (16): AGL AKAP8L CUX1 DCPS DDX17 EFEMP1 EPHB3 GPD2 MVP NCBP3 PPM1B PRKCB PRODH SLC4A4 TAGLN2 U2SURP

Column: mmc3.xlsx-RPE_cellular_component-Unnamed_996
Genes (16): ALDH1A3 CLTB HAAO HDGF HSPA2 NIPBL PAFAH1B1 PARK7 PCBP1 PTK2B QPRT RAB5B SEMA4B SNRNP40 SNX12 TSN

Column: mmc3.xlsx-RPE_cellular_component-Unnamed_997
Genes (16): ABHD14B ALCAM ALG9 CAPN2 COL4A2 DEK EXOSC8 FNBP4 GJA1 HCFC1 NAXE NFIX PRKCD SHMT2 TSPAN14 YWHAZ

Column: mmc3.xlsx-RPE_cellular_component-Unnamed_998
Genes (16): ALDOA AP2B1 BSCL2 BSG C4A ERMN GNPDA2 HNRNPU HNRNPUL1 LDHB LSS NDUFS3 PMVK SART1 YWHAG ZMYND8

Column: mmc3.xlsx-RPE_cellular_component-Unnamed_999
Genes (16): AFDN AKAP8L ASPSCR1 CAPG HSP90AA1 KHSRP MATR3 MVP MYH11 NTM OLA1 PACSIN1 POGLUT1 PSMC5 S100A13 SRSF10

Column: mmc3.xlsx-RPE_cellular_component-Unnamed_1000
Genes (16): ACTL6A CCT3 CST3 CXADR GLUL GTF3C3 HLA-A MTOR NME1 NUP93 PDK2 PTK2B QPRT S100A6 SERPINB6 XRCC5

Column: mmc3.xlsx-RPE_cellular_component-Unnamed_1001
Genes (15): ABI2 ALYREF APP CCAR2 CERS1 EEF2 GPC1 GPS1 MACF1 NFIX RPS8 S100A7 SGCE UBA1 YWHAZ

Column: mmc3.xlsx-RPE_cellular_component-Unnamed_1002
Genes (15): BDH1 DDX23 EPB41L2 HLA-B LDHB LSS LZTFL1 MACROH2A1 MAGT1 MAN2B2 MMP14 PAFAH1B1 S100A9 SEH1L TUBB4A

Column: mmc3.xlsx-RPE_cellular_component-Unnamed_1003
Genes (14): ADH5 BEST1 DDX3X IPO9 KHSRP LONP2 MPST MYH11 PLRG1 RFC4 RPL4 S100A10 UGP2 YWHAE

Column: mmc3.xlsx-RPE_cellular_component-Unnamed_1004
Genes (15): AKR1B1 BDH2 CLTB CST3 CUL3 DCTN1 ERBIN ERMN EWSR1 FKBP1A HLA-A HNRNPA3 HTRA1 RBM14 TUBB

Column: mmc3.xlsx-RPE_cellular_component-Unnamed_1005
Genes (14): ACO1 ACSL4 APEH CDKN2AIP CSTA CTBP2 ILF2 KDM1A LAMA2 NUP205 PDK1 PHGDH PLAA RPS8

Column: mmc3.xlsx-RPE_cellular_component-Unnamed_1006
Genes (15): ADK DPYSL2 HNRNPF MAD2L1 NOS1AP NRF1 PAFAH1B1 RAI14 RAP1GDS1 RBBP5 RNASE1 SEH1L SNU13 USP39 WNT2B

Column: mmc3.xlsx-RPE_cellular_component-Unnamed_1007
Genes (15): ANXA5 CCT8 CD47 DDT DDX3X EFEMP2 GANAB GSTO1 HNRNPD MPST NCOR2 NDRG1 PLXNA1 PSMD3 UBE2V2

Column: mmc3.xlsx-RPE_cellular_component-Unnamed_1008
Genes (15): ABCE1 ATP6V0A1 CST3 EFR3B ERGIC1 ERMN FKBP1A PPL PPP1R9A PRKDC PSMC5 SCAF4 SLC26A11 SLK UBR5

Column: mmc3.xlsx-RPE_cellular_component-Unnamed_1009
Genes (15): ATP6AP1 CAD CMBL CNP DDX23 GALNT2 GPI GSTP1 GYG1 HDAC2 KDM1A KHDRBS1 PDPR PLAA TRIOBP

Column: mmc3.xlsx-RPE_cellular_component-Unnamed_1010
Genes (15): ADD1 API5 DAAM2 EPN1 FLNA KPNB1 KRT2 MAP1B OSTF1 PARP1 RNASE1 SNU13 TFIP11 TOLLIP ZNF207

Column: mmc3.xlsx-RPE_cellular_component-Unnamed_1011
Genes (14): ACTR1A AKAP12 CLU CRYAB CTBP1 DDT HSPA2 NCOR2 NHERF2 NPM1 NUP54 PTN RPL4 TGFB2

Column: mmc3.xlsx-RPE_cellular_component-Unnamed_1012
Genes (15): ABCC1 COL11A1 CSPG4 CST3 EFR3B FABP5 KIF2A NENF PDXK PLXNB2 PRKCD PRPF3 RNH1 SDHA TUBB4B

Column: mmc3.xlsx-RPE_cellular_component-Unnamed_1013
Genes (15): CSTB ELAVL1 EXOSC4 GOT1 GRPEL1 GSTP1 HNRNPA1 PAICS PDCD6IP PFAS PPP3CB PUF60 RAD21 SLC30A1 TRIOBP

Column: mmc3.xlsx-RPE_cellular_component-Unnamed_1014
Genes (16): AGL ALDH1A1 ARF5 CD46 CELF1 CTBS CYB5R1 DAAM2 DDX3X MGLL NUP98 PRDX6 STXBP2 TAPT1 TFIP11 TGFB1I1

Column: mmc3.xlsx-RPE_cellular_component-Unnamed_1015
Genes (15): AKAP12 CAPN2 HNRNPA0 INPP5K MARK2 NXF1 PSMA7 RALA SEC61A2 SIN3A SIRPA SPINT1 TOLLIP TPR ZFR

Column: mmc3.xlsx-RPE_cellular_component-Unnamed_1016
Genes (16): ABCB6 ABCC1 BLVRA CAMK2B EIF2B1 HPRT1 ITGA3 KIF2A MBLAC2 MYO7A NCCRP1 NUP35 PGAM1 UBE2N VTA1 ZC3H11A

Column: mmc3.xlsx-RPE_cellular_component-Unnamed_1017
Genes (16): BIN1 CACYBP CKB CLU ELAVL1 IWS1 PAICS PGM1 PTGR1 SLC2A1 SNRPD2 SSB SYPL1 VDAC1 YWHAZ ZCCHC8

Column: mmc3.xlsx-RPE_cellular_component-Unnamed_1018
Genes (16): ADNP CCN2 CCT2 CHERP DDX3X FHL2 GNAS KRT77 MYEF2 NUCB1 POGLUT1 QPCTL TAPT1 TCIRG1 TLN1 VAPB

Column: mmc3.xlsx-RPE_cellular_component-Unnamed_1019
Genes (15): CAND1 DBNL DDX39B GNAI1 GPRC5B HSP90AB1 IGFBP7 MARK2 PPP5C RPL31 S100A6 SIRPA SNRNP200 SRI UBE2N

Column: mmc3.xlsx-RPE_cellular_component-Unnamed_1020
Genes (16): ACBD5 APEH B4GALT7 BAIAP2 CRK DAG1 DPP7 FBLN2 HNRNPH3 MYO7A NSFL1C PCYOX1 PLXND1 RBM4 S100A7 SERPINB4

Column: mmc3.xlsx-RPE_cellular_component-Unnamed_1021
Genes (16): BIN1 BLVRA CCAR1 CREB1 CYC1 DPYSL3 GCN1 HTATSF1 MAD2L1 PMPCA PTK7 RPS8 S100A9 SSB TARS1 VAMP3

Column: mmc3.xlsx-RPE_cellular_component-Unnamed_1022
Genes (16): ABCE1 COL5A1 CPNE1 FHL2 ILK LAMB2 PARK7 PIK3C2A PKP2 PRELP PTGR1 S100A10 SSR4 SUDS3 TARS1 TUBA1A

Column: mmc3.xlsx-RPE_cellular_component-Unnamed_1023
Genes (15): AP1M1 CMPK1 CTNNB1 DDX17 LSAMP NUCB1 NUP153 PRPF6 RPL31 SLC2A3 SNX27 SSR4 TCERG1 TCP1 UBXN6

Column: mmc3.xlsx-RPE_cellular_component-Unnamed_1024
Genes (15): FBLN5 GHITM IDH1 NDUFB4 NPM1 OTUB1 PRDX2 RBM4 RPL31 SEC63 SF3B2 SMU1 SUCLG2 TCP1 TIMP3

Column: mmc3.xlsx-RPE_cellular_component-Unnamed_1025
Genes (16): ASS1 CREB1 DAGLB DCAF1 DEK KRT16 NDUFA9 PCYOX1 SLC25A10 SLC4A2 SUPT6H SV2A TKT TMEM38A TPM4 TUBB6

Column: mmc3.xlsx-RPE_cellular_component-Unnamed_1026
Genes (15): AKAP8L ATP2B1 CASP14 CPSF6 EPB41 FLNB NUP37 PLOD1 PRMT5 SHMT1 SPTAN1 TARS1 TRA2A TRAPPC1 UFL1

Column: mmc3.xlsx-RPE_cellular_component-Unnamed_1027
Genes (15): ATP6AP1 DIPK2A FABP5 HSD17B2 HSPA4 KRT8 LAMB2 LRPAP1 NFIX RAP2B SLC35F6 SLC4A4 SMARCA4 TMPO YWHAB

Column: mmc3.xlsx-RPE_cellular_component-Unnamed_1028
Genes (15): ALDH6A1 ANXA2 ANXA7 AP1M1 COL1A2 CYBRD1 GNL3 ITGB4 KHSRP MAT2A PKM PPT1 RBM15 SMARCC2 SORCS2

Column: mmc3.xlsx-RPE_cellular_component-Unnamed_1029
Genes (16): BASP1 CAMK2A DCAF1 DNASE1L1 FARSA GPX4 IDH1 IK MAN2B1 MYG1 PALLD PDS5A PPP4R3A RAD21 TSPAN6 UQCRC1

Column: mmc3.xlsx-RPE_cellular_component-Unnamed_1030
Genes (16): ABCB8 ABR AK1 ANXA6 ARID1A C4A CASP14 COL11A1 CRIP2 GLG1 HNRNPC PPME1 SRP14 TKT TOP2B UGDH

Column: mmc3.xlsx-RPE_cellular_component-Unnamed_1031
Genes (16): ANXA11 ATP2B1 COL14A1 DIPK2A ERBIN HINT1 LCMT1 NFIC PPA1 PXMP2 RLBP1 SLC30A7 SMARCA4 SRP54 THRAP3 UNC13D

Column: mmc3.xlsx-RPE_cellular_component-Unnamed_1032
Genes (16): ACTL6A ALKBH5 CFL2 GFUS GNL3 HNRNPA2B1 IQGAP1 MACROH2A2 NSDHL PKM RAC3 RAI14 RPLP2 SLC4A4 SRSF5 VCL

Column: mmc3.xlsx-RPE_cellular_component-Unnamed_1033
Genes (16): CPSF2 FN1 HBA1 HLA-B IK POLDIP3 PPT1 RBM12B RBM15B STXBP1 THOP1 TMED1 TMED5 TUBB3 UQCRC2 WDR1

Column: mmc3.xlsx-RPE_cellular_component-Unnamed_1034
Genes (16): ARPP19 EXOSC6 FASN GBP1 MAN2B1 MPP2 NAPRT NDUFB7 NDUFB8 NDUFV1 NIBAN2 NPC1 NPEPPS PIP4K2C RABGGTA TOP2B

Column: mmc3.xlsx-RPE_cellular_component-Unnamed_1035
Genes (16): ACTA2 ANXA11 C4A CCT2 COX4I1 DDX3X EIF4A3 GFRA2 GLYR1 NFIC PGAM1 PGK1 SRP9 TALDO1 TECR WARS1

Column: mmc3.xlsx-RPE_cellular_component-Unnamed_1036
Genes (16): ACTL6A ANXA11 CBX8 COL18A1 GLO1 IDH3A KDM1A LLGL1 NDRG1 NUP88 PGM1 PLCD1 SGCE SMC1A SNAP29 STX8

Column: mmc3.xlsx-RPE_cellular_component-Unnamed_1037
Genes (16): ARGLU1 GFUS GNAS GNB2 GPI GTF2I HEPH HMGA1 IMPDH2 MIF PLEKHA7 POLDIP3 PPIB SMARCE1 TXNL4A YARS1

Column: mmc3.xlsx-RPE_cellular_component-Unnamed_1038
Genes (16): CAPN1 DCD EWSR1 EXOSC6 GOLGA4 HLA-B MAPK1 NCAM2 NUDT21 PLPP3 PRKCB PRPF31 PRPF8 RPLP2 SAE1 SRC

Column: mmc3.xlsx-RPE_cellular_component-Unnamed_1039
Genes (16): ANXA11 CACNA2D1 CRB2 DHCR24 GPRC5B HBA1 MYO1D NAPRT NHERF2 PCBP1 PSMB6 RANBP1 SLC25A1 SNU13 SPTBN2 VEZF1

Column: mmc3.xlsx-RPE_cellular_component-Unnamed_1040
Genes (15): ACTA2 ANP32E CFL1 DCTN2 HSP90AB1 ITM2C NCOR2 NDUFA7 PDXP PEF1 PPP2R1A PRDM16 PTBP1 SGCE YWHAG

Column: mmc3.xlsx-RPE_cellular_component-Unnamed_1041
Genes (16): CKAP5 COL12A1 DPP7 ECI1 HMGA1 IGF2R NDRG1 PLEC PLXNB2 RAB14 RPL26 RPL6 RTCB SH3BGRL3 TBCA TFIP11

Column: mmc3.xlsx-RPE_cellular_component-Unnamed_1042
Genes (16): ASPSCR1 CRYAB DDX42 DPM1 EWSR1 GPI HNRNPM ILF3 MYH9 P4HA2 SCRIB SF3B4 SMPDL3B SRRM2 STMN1 ZYX

Column: mmc3.xlsx-RPE_cellular_component-Unnamed_1043
Genes (16): AGPAT2 DCD DDB1 DES GBE1 GFPT1 KIF2A LSM4 MYO1D NDRG1 NID2 PAFAH1B2 RANBP1 RPTOR S100A11 WDR33

Column: mmc3.xlsx-RPE_cellular_component-Unnamed_1044
Genes (16): ACTA2 ATP6V1D ATP6V1G1 ELAVL1 EPS15 EPS8L2 HNRNPUL2 MAT2B NHERF2 PDCD6IP PPP1R9A PPP2R1A RHOB RPL13 SUPT5H SYNE2

Column: mmc3.xlsx-RPE_cellular_component-Unnamed_1045
Genes (16): COL12A1 COL5A1 DCTN2 DLG3 EIF5 ELN EMG1 ENO2 GLUL MARK2 POLR2G PPP1CA RPL6 STXBP2 TBL1XR1 VPS54

Column: mmc3.xlsx-RPE_cellular_component-Unnamed_1046
Genes (16): ARFGEF2 CLIC4 DHX30 EEF2 HNRNPM ILF3 MTHFD1 MYOF NUP62 PCDH7 PLXNB2 PRPF40A SERPINA1 SRRM1 TRAPPC1 UBXN4

Column: mmc3.xlsx-RPE_cellular_component-Unnamed_1047
Genes (16): DAG1 EIF4A2 HSPG2 LNPK MAT2B MMP14 NDRG1 PDS5A PSME2 RFC5 SLC2A1 SSB STMN1 SUGP2 SURF4 XRCC6

Column: mmc3.xlsx-RPE_cellular_component-Unnamed_1048
Genes (16): ASS1 ATP6V1H CCNA2 CNDP2 CUL1 DBNL DCTN2 FBP2 FHL2 GBE1 HINT1 KRT17 PLXNB3 PPP1R9A PYGB SNRNP70

Column: mmc3.xlsx-RPE_cellular_component-Unnamed_1049
Genes (16): C2CD5 CLTB CTSZ EGFR MYO1C NDUFV2 PADI2 PDCD6IP POLR2E RBM4 RPL37A SET SRSF7 STMN1 TBL1XR1 THOP1

Column: mmc3.xlsx-RPE_cellular_component-Unnamed_1050
Genes (16): ACO1 AP2A2 APMAP ATP1A3 CREB1 CROCC DHX30 NONO PARK7 PDCD6IP PPP1CA PPP1R9B PRKCB PTPRF SPTAN1 STXBP2

Column: mmc3.xlsx-RPE_cellular_component-Unnamed_1051
Genes (15): AP1S2 BGN CEBPB CLIC1 CNPY3 DPYSL2 MBD3 NUDT5 P2RX4 PLIN2 RBM17 RFC5 SERPINA1 SRPRA STS

Column: mmc3.xlsx-RPE_cellular_component-Unnamed_1052
Genes (16): ABHD14B ANXA7 AP2A2 BANF1 CTSV DCTN2 DDAH2 GOLGA2 ITPRID2 PCBP1 PGRMC1 RBM10 SLC2A1 SSRP1 TFRC ZMYM2

Column: mmc3.xlsx-RPE_cellular_component-Unnamed_1053
Genes (16): COL4A1 DBNL FLNB H1-10 LIMS1 MSN MTA2 POLR2A SART1 SF3B3 SLC2A1 SRPRA STAG2 STMN1 STXBP1 TKT

Column: mmc3.xlsx-RPE_cellular_component-Unnamed_1054
Genes (16): ABCD1 ALYREF ATP2B1 ATP2B2 DDX46 EI24 H1-5 HLA-C KRT7 PDCD6IP PSMC5 RPL37A RRP12 SCAI SRRT TBCA

Column: mmc3.xlsx-RPE_cellular_component-Unnamed_1055
Genes (16): CAMSAP3 CNTN1 EFTUD2 HNRNPK KRT2 MACROH2A1 MBD3 NDUFA12 NUTF2 PARK7 PDCD4 PTGES3 RAB33B RAB5B SRC TMED9

Column: mmc3.xlsx-RPE_cellular_component-Unnamed_1056
Genes (16): DBNL DCAF1 GOLGA2 HSPB8 LIN7A NDUFB1 NR2C2 NRP2 NUDT5 PEF1 PLA2G15 PPIH RAB11FIP1 RPL4 TM9SF2 WDR1

Column: mmc3.xlsx-RPE_cellular_component-Unnamed_1057
Genes (16): ABHD14B ALDH1A3 ASPSCR1 CASP14 CDIPT CPM CTBP2 EPHB3 HNRNPDL MYH10 PPM1B PSAT1 REEP3 RPL30 RPL37A SLC2A1

Column: mmc3.xlsx-RPE_cellular_component-Unnamed_1058
Genes (16): COL4A2 CPSF1 DDX46 DNM1L FLNB GNL1 HNRNPD MTA1 NIPBL PAF1 PTP4A3 RAMAC RCC1 SMARCA4 SRPRB UBE2V2

Column: mmc3.xlsx-RPE_cellular_component-Unnamed_1059
Genes (16): ALYREF ANXA1 CAMSAP3 CYRIB DPP3 GJA1 GNL3 HNRNPL KRT8 NSFL1C PDHB PRKDC RAB14 SHMT2 SYNGR1 WASHC4

Column: mmc3.xlsx-RPE_cellular_component-Unnamed_1060
Genes (15): DBNL EIF3B FTL HNRNPR HSP90AA1 IK MACROH2A1 NUBP1 NUMB PARK7 PFAS PLCD1 RPTOR SGTA SHMT2

Column: mmc3.xlsx-RPE_cellular_component-Unnamed_1061
Genes (15): ABHD14B ACOT7 BSG CAPN1 CPZ HNRNPU HSPG2 ITGA7 KHDRBS1 PLIN3 RPL37A SF3B1 TOP2B U2AF2 WDR1

Column: mmc3.xlsx-RPE_cellular_component-Unnamed_1062
Genes (15): CFL1 DCTN1 DHX15 FLNB HSP90AA1 NAMPT NFIC PDS5B RANBP2 RPL13 RPL30 SLC3A2 SRPRB STRA6 TAP2

Column: mmc3.xlsx-RPE_cellular_component-Unnamed_1063
Genes (14): ACTL6A CRYAB EEF2 FIP1L1 HIP1 ILF2 NSFL1C OLA1 PADI2 PAK2 PTPRM RSU1 TFAM UBE2V2

Column: mmc3.xlsx-RPE_cellular_component-Unnamed_1064
Genes (15): AHNAK ARFGAP1 CLIC1 CXADR CYRIB KRT19 MACROH2A1 MMP14 NME1 PARK7 POLDIP3 RNH1 SARNP SLC16A3 WASL

Column: mmc3.xlsx-RPE_cellular_component-Unnamed_1065
Genes (15): ABHD14B APP CD47 CKAP4 COL4A1 EXOSC6 HCFC1 PAFAH1B2 PLCD1 PLOD3 PLRG1 PSMF1 SHANK2 TOLLIP ZFYVE16

Column: mmc3.xlsx-RPE_cellular_component-Unnamed_1066
Genes (14): ANXA11 BANF1 CAPN1 CRAT DTNA EPS8L2 FLNB FLRT3 LONP2 POGLUT2 SLC26A11 SNTB2 SRP19 YKT6

Column: mmc3.xlsx-RPE_cellular_component-Unnamed_1067
Genes (15): ADSS2 AKR1B1 APRT CDC42EP4 CFL1 CLU ENO2 FARP1 HLA-C HMGA1 PALLD PLGRKT SART1 SGCD TFAM

Column: mmc3.xlsx-RPE_cellular_component-Unnamed_1068
Genes (15): ATP6AP2 CDKN2AIP CRYAB EPB41L2 EWSR1 GALNT2 MACROH2A1 MDH1 NUP205 PRPF3 PSMC5 RER1 TAX1BP3 TM9SF2 UBA1

Column: mmc3.xlsx-RPE_cellular_component-Unnamed_1069
Genes (15): ANXA1 CAND1 EPB41L2 EXOSC4 HNRNPF NUP93 PCNA PFN1 PLRG1 RAI14 RNH1 STIM1 TGFB2 TUBB VBP1

Column: mmc3.xlsx-RPE_cellular_component-Unnamed_1070
Genes (15): AGRN AHCYL2 CAV1 CCAR2 CLSTN1 CPD DAG1 GNAQ MARCKS NENF PAFAH1B2 SRP19 UBE2L3 UGP2 WDR1

Column: mmc3.xlsx-RPE_cellular_component-Unnamed_1071
Genes (15): ACAT2 ADK CAMK2D CCDC47 DDX23 EPS8L2 FTL ILF3 OTUB1 PALLD PRNP RAB18 RPL30 TLN1 TUBB

Column: mmc3.xlsx-RPE_cellular_component-Unnamed_1072
Genes (15): CAV1 CCT8 CDKN2AIP CNTN1 CYB5R1 DDX5 DSP ENO2 GPI MPP2 NUP98 PPP1R9B RPL4 RPL7 RRBP1

Column: mmc3.xlsx-RPE_cellular_component-Unnamed_1073
Genes (15): CAMK2D CKAP4 CSRP1 DUSP3 DVL3 GANAB GNAZ HDAC2 KRT6A LIN7A MDH1 RAI14 RBM14 SCAF4 TBL1XR1

Column: mmc3.xlsx-RPE_cellular_component-Unnamed_1074
Genes (15): ACSL4 AIFM2 APPL1 ASH2L CAND1 CPM CSPG4 FLRT3 MANBA PCMT1 RHOBTB3 SPTBN2 UBE2N WDR1 WDR26

Column: mmc3.xlsx-RPE_cellular_component-Unnamed_1075
Genes (15): BAIAP2 CFL1 DAG1 EHD1 GBA2 KPNB1 KRT8 MTAP NIBAN1 PTPN11 RAP1GDS1 RFC5 RPL30 USP39 WFS1

Column: mmc3.xlsx-RPE_cellular_component-Unnamed_1076
Genes (15): AMFR APRT CD82 CKAP5 CLTC GANAB GDI2 HNRNPC HNRNPD MBD3 MPP2 OTUB1 PTN USP9X UTRN

Column: mmc3.xlsx-RPE_cellular_component-Unnamed_1077
Genes (14): ANKFY1 ATP1A3 ATP6AP2 BIN1 CRYAB CTBP1 CTSC DDX46 EMILIN1 HDAC2 HNRNPA1 PPL PRKDC VTA1

Column: mmc3.xlsx-RPE_cellular_component-Unnamed_1078
Genes (15): CACYBP CAMSAP3 CNTN1 CYC1 GYG1 KHDRBS1 NCAM1 NCCRP1 NUP160 PAFAH1B2 PIP PRPF19 PTPRA RPL26 SPTBN2

Column: mmc3.xlsx-RPE_cellular_component-Unnamed_1079
Genes (14): ATP1B1 CFL1 CPNE1 DHRS3 LIN7A NUP43 NXF1 OSTF1 PDS5B PDXK RPL27 SERPINB9 TMEM109 TRA2B

Column: mmc3.xlsx-RPE_cellular_component-Unnamed_1080
Genes (15): AGRN ANP32A CCN2 CDK5RAP3 CKAP5 CPM CSTB DUT GALK1 NUP107 PLP1 SNRPD2 TCP1 TSFM TUBB4B

Column: mmc3.xlsx-RPE_cellular_component-Unnamed_1081
Genes (15): ALDH5A1 AZGP1 CRYAB GLS GNAI1 HNRNPA1 KRR1 KRT8 LPP MYH14 PFKP PPP2R5D PRNP UFC1 ZNF185

Column: mmc3.xlsx-RPE_cellular_component-Unnamed_1082
Genes (15): ASPH BAX DAG1 DNAJC3 F11R GAPDH GYS1 HNRNPC MCCC2 NSFL1C PAFAH1B2 PALM PCSK6 PTPRD TOLLIP

Column: mmc3.xlsx-RPE_cellular_component-Unnamed_1083
Genes (15): ANKFY1 AP2B1 C2CD5 CMAS CRAT DPYSL3 IGSF8 IL33 IPO7 KPRP NXF1 PRDX6 RAVER1 SHMT1 U2SURP

Column: mmc3.xlsx-RPE_cellular_component-Unnamed_1084
Genes (15): ATP8A1 CDK5RAP3 CLU CORO2A DSP NAGK PACSIN1 PARK7 RAB35 RAP2B RPL26 SPINT1 SUDS3 TAGLN2 ZFPL1

Column: mmc3.xlsx-RPE_cellular_component-Unnamed_1085
Genes (15): ABCA2 ABHD14B AGL CAP2 HDGF MARCKS NCCRP1 NUP153 PRMT5 PRPF3 RHOBTB3 RPL27 SEMA3B YWHAQ ZNF185

Column: mmc3.xlsx-RPE_cellular_component-Unnamed_1086
Genes (15): CAPN2 CDC50A CTNNB1 DAG1 EHD1 GALK1 GDI2 NAXE POGLUT3 RFC1 SERPINB6 SNRPD2 UGDH USO1 ZMYND8

Column: mmc3.xlsx-RPE_cellular_component-Unnamed_1087
Genes (15): C2CD5 CLTC EPPK1 EXOSC4 H1-0 KRT77 LNPEP MOSPD2 MYH14 NUDC NUP35 PGM2 PMVK RRP12 SRSF10

Column: mmc3.xlsx-RPE_cellular_component-Unnamed_1088
Genes (13): ARID1B CSTF3 DNAJC3 IWS1 LSM14A NUP155 PARP4 PDK2 PKM PLD1 S100A13 SERPINB9 SUDS3

Column: mmc3.xlsx-RPE_cellular_component-Unnamed_1089
Genes (14): ALYREF FARSA GNAI1 GNPDA2 HYOU1 KPRP NUP153 NUP98 REEP6 RPL18 S100A6 SBF1 SOD3 TPM4

Column: mmc3.xlsx-RPE_cellular_component-Unnamed_1090
Genes (14): ABI2 EPB41 FSCN1 HNRNPA0 IL33 MACROH2A1 MOGS NAGK NPEPPS NUP37 S100A7 SPON2 USO1 YIF1B

Column: mmc3.xlsx-RPE_cellular_component-Unnamed_1091
Genes (14): APEH ATP8A1 CD9 CPSF7 CTNNAL1 DNM1L DPYSL3 DVL3 MARCKS NDUFS7 PLRG1 RRP12 S100A9 SERPINB6

Column: mmc3.xlsx-RPE_cellular_component-Unnamed_1092
Genes (13): EHD1 FLG GGCX KRT8 LSM14A MAD2L1 NUP58 PFKM PRELP PSME1 SRP19 TALDO1 UBE2N

Column: mmc3.xlsx-RPE_cellular_component-Unnamed_1093
Genes (13): ABCA2 BAIAP2 CLTC CPPED1 ERBIN IMPDH2 KRT18 MFN2 RPL18 RPL21 S100A10 TCERG1 TWF1

Column: mmc3.xlsx-RPE_cellular_component-Unnamed_1094
Genes (11): ACSS1 ANXA2 ATIC CDKN2AIP CRMP1 CTNNB1 HTRA1 NPM1 NUP37 PGM2 PPP4R3A

Column: mmc3.xlsx-RPE_cellular_component-Unnamed_1095
Genes (13): DAGLB DNM1L FBLN5 GPX4 HNRNPC HYOU1 PHGDH RAI14 SERPINA3 SNRNP200 SOD3 STBD1 TACC1

Column: mmc3.xlsx-RPE_cellular_component-Unnamed_1096
Genes (13): CD9 CYC1 KRT8 MAGI2 NDUFB3 NME1-NME2 RPLP2 SPON2 SRSF5 TPM4 TRA2A UBE2V2 WNT2B

Column: mmc3.xlsx-RPE_cellular_component-Unnamed_1097
Genes (13): ANP32E FABP5 FAM169A FKBP10 GSTO1 HBA1 NDUFV3 NRF1 SERPINB6 SLC35F6 TMEM214 TWF1 UBR5

Column: mmc3.xlsx-RPE_cellular_component-Unnamed_1098
Genes (11): ANXA2 CPNE1 HDAC2 NDUFV1 PPP4R3A RAD21 RDH10 RPL26 SLK TAP1 TSPAN8

Column: mmc3.xlsx-RPE_cellular_component-Unnamed_1099
Genes (12): ABCB8 API5 ATP6AP1 CRKL GLYR1 GPX4 HNRNPC PLXNA1 RPL27 TCP1 TFG TSN

Column: mmc3.xlsx-RPE_cellular_component-Unnamed_1100
Genes (12): CAT CFL1 CFL2 DNASE1L1 EML2 G6PD GLS MAGI2 RHBDD1 SMC1A SRSF5 THRAP3

Column: mmc3.xlsx-RPE_cellular_component-Unnamed_1101
Genes (12): ANP32E CKAP5 CLTA CPSF2 FLNA FOLR1 GFAP HNRNPA2B1 PLEC SF3B2 TAP1 XRCC5

Column: mmc3.xlsx-RPE_cellular_component-Unnamed_1102
Genes (12): ACTR1A ANXA6 CKB CNP CRYAB DYNLL1 FN1 LSM4 RPL26 SHMT1 SSPN ZYX

Column: mmc3.xlsx-RPE_cellular_component-Unnamed_1103
Genes (12): COL11A1 GPAA1 IDH3A JUP MYH14 MYO1D RNH1 RPL27 SEC61A1 STT3A SUPT6H THRAP3

Column: mmc3.xlsx-RPE_cellular_component-Unnamed_1104
Genes (12): EMG1 EML2 GBP1 HNRNPA2B1 NIT2 PPIB PPP2R1A PRMT5 PUF60 RAB38 SERPINA3 WARS1

Column: mmc3.xlsx-RPE_cellular_component-Unnamed_1105
Genes (12): ACTN1 AGK BASP1 FN1 GFAP GOT1 MAT2B NME1-NME2 NUP62 PAFAH1B2 PTGIS TSC22D4

Column: mmc3.xlsx-RPE_cellular_component-Unnamed_1106
Genes (12): CELF1 CNDP2 COL18A1 CTBS EFEMP1 FARP1 LSM4 NUDT21 PIP4K2C PTGFRN SSR1 UGDH

Column: mmc3.xlsx-RPE_cellular_component-Unnamed_1107
Genes (12): GPRC5B HSPA2 MYH14 NUDC NXF1 PICALM PLEKHA7 PPP1CA PSMA7 RAP2A STIM1 WARS1

Column: mmc3.xlsx-RPE_cellular_component-Unnamed_1108
Genes (12): AP1G1 CRK EMG1 MARCKS MBOAT7 PDLIM7 PGAM1 PRKCD RCN2 SRRM1 SYT17 ZC3H11A

Column: mmc3.xlsx-RPE_cellular_component-Unnamed_1109
Genes (12): ALDOA C3 CDK5RAP3 COL18A1 EIF4A2 FOLR1 GTF3C1 NUP62 PGM1 PKM POLR2E TUBA1A

Column: mmc3.xlsx-RPE_cellular_component-Unnamed_1110
Genes (12): ARID1A CUL1 ERGIC1 FARP1 GNAS HNRNPH1 MVP PLEKHA7 RAB18 UBXN6 VASP ZCCHC8

Column: mmc3.xlsx-RPE_cellular_component-Unnamed_1111
Genes (12): CACNA2D1 CHERP HSP90AB1 IMPDH2 KRT16 PPM1A PPP1R9B QPRT SLC17A5 SLC35B2 STIM1 SYMPK

Column: mmc3.xlsx-RPE_cellular_component-Unnamed_1112
Genes (12): AIFM2 AP2A2 CAND1 DPP7 HBA1 HVCN1 IGF2R JUP MARCKS NCLN SRRM2 YWHAZ

Column: mmc3.xlsx-RPE_cellular_component-Unnamed_1113
Genes (12): ADNP DAG1 DDB1 EHD1 GLYR1 GOLGA4 KRT7 KRT9 NIT2 PMPCA POLR2E SCRIB

Column: mmc3.xlsx-RPE_cellular_component-Unnamed_1114
Genes (12): ARL2 CACNA2D1 CHD4 CLTC COL5A1 HNRNPUL2 HTATSF1 LDHB NDUFA12 PDIA5 RAB18 SYNPO

Column: mmc3.xlsx-RPE_cellular_component-Unnamed_1115
Genes (11): ACTN1 CAVIN1 CMPK1 MYH11 POLR2G PPP1R9B PTBP1 RRAS SMC1A SUDS3 TMED9

Column: mmc3.xlsx-RPE_cellular_component-Unnamed_1116
Genes (12): AIFM2 DYNLRB1 GHITM HLA-A HSPA4 IGF2R NUP153 POLR2A PRKCD RAB11FIP1 SMARCE1 SYNGR3

Column: mmc3.xlsx-RPE_cellular_component-Unnamed_1117
Genes (12): ALDOA ASS1 EHD1 EPHB3 HSPB1 IQSEC1 OTUB1 PDS5A PRPF31 RPS8 SCRIB SFPQ

Column: mmc3.xlsx-RPE_cellular_component-Unnamed_1118
Genes (12): ALDH1A3 ANK2 CLTC COL12A1 FXR1 KTN1 PAFAH1B1 PDLIM5 SPTAN1 TMEM43 USO1 YWHAH

Column: mmc3.xlsx-RPE_cellular_component-Unnamed_1119
Genes (11): ADSS1 AP1B1 DHRS3 GFPT1 HINT1 HNRNPM MPST MVP PMPCB RRP12 YWHAB

Column: mmc3.xlsx-RPE_cellular_component-Unnamed_1120
Genes (12): ANXA7 ERGIC3 ERMN ERO1A PLPBP POLR2A PRKCB PTGES3 RAD23B SLC25A10 SNAP23 WDR33

Column: mmc3.xlsx-RPE_cellular_component-Unnamed_1121
Genes (12): AP1B1 ATP1B2 CAMK2B CEBPB FBN1 IQSEC1 LPP MTA1 PLAA RPL18 SYNE2 TSPAN6

Column: mmc3.xlsx-RPE_cellular_component-Unnamed_1122
Genes (12): AK1 CAST CNDP2 DAD1 NR2C2 NUP37 PARVA PCBP1 PDLIM5 RNASE1 SYNE2 TES

Column: mmc3.xlsx-RPE_cellular_component-Unnamed_1123
Genes (12): AP2A1 DDT DHRS3 HLA-A HSP90AA1 KRT8 LMAN1 PACSIN1 PPA1 SF3B3 SRSF7 TPM1

Column: mmc3.xlsx-RPE_cellular_component-Unnamed_1124
Genes (12): ALDH6A1 BRD3 CST3 EPPK1 HNRNPAB MACROH2A2 MYOF PPP1CA PTGES3 RPS16 RPS8 TTC7B

Column: mmc3.xlsx-RPE_cellular_component-Unnamed_1125
Genes (12): GSTP1 HIP1 LPP PPP4R3A SNX4 SRCIN1 SRRM1 STXBP1 TBCA TMEM106B WTAP XRCC6

Column: mmc3.xlsx-RPE_cellular_component-Unnamed_1126
Genes (11): ATP6V1H DAAM2 HNRNPC KDM3B KRT5 NIBAN2 NME1 NR2C2 PAFAH1B1 PPIH WDR5

Column: mmc3.xlsx-RPE_cellular_component-Unnamed_1127
Genes (10): ASPSCR1 KRT1 LSS MYO1C PACSIN1 PGK1 SMCHD1 SRP54 STIP1 ZFYVE16

Column: mmc3.xlsx-RPE_cellular_component-Unnamed_1128
Genes (11): ABCC1 AP2A1 BST2 CUL1 EPB41L1 EPPK1 GLO1 NUDT16L1 PTPRF SRSF5 TM9SF4

Column: mmc3.xlsx-RPE_cellular_component-Unnamed_1129
Genes (11): COLGALT1 CST3 CTNND2 LMNB2 NAE1 NXN P2RX4 PAICS RBM15B SRCIN1 YARS1

Column: mmc3.xlsx-RPE_cellular_component-Unnamed_1130
Genes (10): AHNAK2 ARPP19 DDX3X GSTP1 NDUFA10 PPM1A RAMAC SEC62 SRC XRCC6

Column: mmc3.xlsx-RPE_cellular_component-Unnamed_1131
Genes (10): ALKBH5 ATXN10 BGN COX4I1 CRB2 ISYNA1 NUP214 PDHB SIRPA TFRC

Column: mmc3.xlsx-RPE_cellular_component-Unnamed_1132
Genes (10): ATP6V1H COLEC12 IFITM3 MSN NUP88 PEF1 PSMF1 RPTOR SETD3 TMEM160

Column: mmc3.xlsx-RPE_cellular_component-Unnamed_1133
Genes (10): ABCB7 ATP2B2 GTF2I GTF3C2 KDSR NUDT4 PAWR RAB14 SEH1L U2AF2

Column: mmc3.xlsx-RPE_cellular_component-Unnamed_1134
Genes (10): BLVRA DDX3X FOXK1 MYO1C PDLIM4 PRPF8 RAB5B RPL13 SMPDL3B UBA1

Column: mmc3.xlsx-RPE_cellular_component-Unnamed_1135
Genes (10): DES EPB41L2 GLUL LGALS3 MYH10 PTGR1 RBM10 SIRPA TFRC VEZF1

Column: mmc3.xlsx-RPE_cellular_component-Unnamed_1136
Genes (10): ANP32E ATP6V1G1 COL4A2 EEF2 FKBP1A H1-10 MAP4 NUCB1 NUP210 UGP2

Column: mmc3.xlsx-RPE_cellular_component-Unnamed_1137
Genes (10): DLG3 DPP3 EFR3A GATAD2A H1-5 MMP14 RPL26 RPL31 SRR UBAC2
